Paper: PMC5404709
Gene lists read by software from the paper's tables and supplementary files (Rummagene). Names were converted to human gene symbols, whatever the organism studied; row order is not kept.

Column: edmcr-2017-170027.nxml--Name
Caption: genes and D2R gene are shown in Fig. 6 (PCR primers are shown in **Table 3**)  PCR primersPOMCLHFSHGHTSHPRLαSUNeuroD1TpitProp1Pit1SF1GATA2ERβERαSSTR1SSTR2SSTR3SSTR4SSTR5D2RGAPDH
Genes (13): DRD2, POMC, SSTR5, SF1, BRD2, PLOD1, SSTR1, GAPDH, GATA2, SSTR3, SSTR2, SSTR4, PRL
